Paper: PMC8065586
Source: Rummagene, which extracts columns of genes from supplementary tables. Genes are given as human symbols even where the study used another organism, and not in the table's order.

Column: diagnostics-11-00598.nxml--Variable
Caption: of early relapse was seen in tumors with high SLC2A1 and high VEGFA expression (**Table 5**)  Comparison of survival between groups with low and high expression of investigated markersLowSLC2A1HIF1ACA9VEGFANLRCRP
Genes (5): CA9 CRP HIF1A SLC2A1 VEGFA
